Source: Rummagene, which extracts columns of genes from supplementary tables. Genes are given as human symbols even where the study used another organism, and not in the table's order.

Genes (9): GAPDH, SLFN11, CD44, SPARCL1, BNIP3, EIF1, CXADR, BBS9, BTG3
Column: nihms793913.nxml--Gene_symbol
Caption: BNIP3, BTG3, SLFN11, and BBS9 varied among the four algorithms from four to 6,470-fold (**Table 2**)  Fold-decrease in infected BJAB cells relative to mock-infected cellsBBS9BNIP3BTG3CXADRSLFN11SPARCL1deviationb

Genes (6): CXADR, SPARCL1, BNIP3, BBS9, BTG3, SLFN11
Column: nihms793913.nxml--Gene

Genes (21): DNAJC7, CD109, CD58, ANTXR1, STK4, USF3, RORA, RHOU, CXXC5, PDCD6, BCL2A1, DUSP1, PTPN12, TCF7L2, TAF1D, SLC39A14, MCOLN2, FRMD4A, PON2, PPA2, DUSP4
Column: NIHMS793913-supplement.docx-0-Table_S1_Differentially_expressed_genes_identified_by_four_algorithms_in_persistently_infected_KE37_T-cells_1
Caption: 1E and J. Probes common to three of four normalization algorithms are reported in **supplementary data (Supplemental Tables S1 and S2)**

Genes (9): CXADR, BBS9, BTG3, BNIP3, DNAJC7, SLFN11, CADPS, UPP1, SPARCL1
Column: NIHMS793913-supplement.docx-2-Table_S2_Differentially_expressed_genes_identified_by_four_algorithms_in_persistently_infected_BJAB_B-cells_1
Caption: 1E and J. Probes common to three of four normalization algorithms are reported in **supplementary data (Supplemental Tables S1 and S2)**

Genes (19): SSTR2, ARHGAP32, TAF4B, DLG2, HEY1, PLEKHG1, MYO1B, DIPK1A, OSBPL10, TNFRSF21, DNAJC10, PLEKHA1, CDKN1C, TOX, LDLRAD4, L3MBTL4, PIAS1, HTR3A, BBS9
Column: NIHMS793913-supplement.docx-3-Symbolb
Caption: 1E and J. Probes common to three of four normalization algorithms are reported in **supplementary data (Supplemental Tables S1 and S2)**

Paper: PMC4946252
